Source: Rummagene, which extracts columns of genes from supplementary tables. Genes are given as human symbols even where the study used another organism, and not in the table's order.

Genes (14): GNAS, STAG2, PTPN11, EZH2, TP53, NPM1, U2AF1, TET2, IDH2, RAD21, NRAS, RUNX1, PHF6, SF3B1
Column: 41375_2018_257_MOESM1_ESM.docx-1-Gene_1
Caption: The “biomarker cohort” comprised **1**  Supplemental File

Genes (13): RUNX1, NRAS, KMT2A, ASXL1, IDH1, KIT, FLT3, IDH2, NPM1, CEBPA, ETV6, DNMT3A, GATA2
Column: 41375_2018_257_MOESM1_ESM.docx-1-Gene_2
Caption: The “biomarker cohort” comprised **1**  Supplemental File

Paper: PMC6286388
